Paper: PMC5461649
Gene lists read by software from the paper's tables and supplementary files (Rummagene). Names were converted to human gene symbols, whatever the organism studied; row order is not kept.

Column: PRP2-5-e00294.nxml--Enzyme
Caption: other reactions that add or expose polar substituents to a compound (Omiecinski et al. 20**1**)  Inhibitory effect of resveratrol in liver microsomes and heterologously expressed isozymes (only studies that measured enzyme activity are included)CYP3A4CYP3A11 (homolog)CYP1A1CYP1A2CYP1B1CYP2B1CYP2B6CYP2D6CYP2E1CYP2C9CYP 2C19
Genes (8): CYP1A1 CYP1A2 CYP1B1 CYP2B6 CYP2C9 CYP2D6 CYP2E1 CYP3A4
